Source: Rummagene, which extracts columns of genes from supplementary tables. Genes are given as human symbols even where the study used another organism, and not in the table's order.

Genes (5): ACAN ADAMTS5 COL2A1 GAPDH MMP13
Column: mmc5.docx-0-Gene

Paper: PMC12137181
